Gene lists read by software from the paper's tables and supplementary files (Rummagene). Names were converted to human gene symbols, whatever the organism studied; row order is not kept.

Genes (5): IL10, IL2, IL4, IL6, TNF
Column: 1475-2875-10-115.nxml--Cytokine
Caption: Table **7**  Spearman's Rho correlation between the duplicates within the Bio-Rad, Invitrogen, BD and Bender MedSystems kitsIFN-γIL-2IL-6IL-10TNFIL-4IL-12p70Mean

Paper: PMC3112452
